Source: Rummagene, which extracts columns of genes from supplementary tables. Genes are given as human symbols even where the study used another organism, and not in the table's order.

Genes (18): ATP1B2, CD68, CRHR1, GDF9, GPX3, IARS1, MAP2K5, MAPT, NLGN2, PDE8B, PRKCB, PTPRN, RESP18, TBK1, TNFSF12, TNFSF13, TP53, WNT3
Column: 12916_2024_3314_MOESM1_ESM.xlsx-ST7-Druggable_Genes-Supplementary_Table_7a_Druggable_genes_associated_with_ALS_when_SNPs_meet_FDR_0_05_criteria_within_100kb_of_TSS; 12916_2024_3314_MOESM1_ESM.xlsx-ST9-Colocalization-Supplementary_Table_9a_Colocalization_results_for_significant_blood_genes_linked_to_SNPs_within_100kb_of_the_TSS_with_FDR_0_05; 12916_2024_3314_MOESM1_ESM.xlsx-ST10-Summary_of_Results-Unnamed_1

Genes (95): ABCC4, ABCC5, ACACB, AHR, ALDH1A1, ALOX5, ANG, ANGPT1, ANXA1, AOAH, ARSA, BCAT1, BTN3A2, CAMK1D, CAT, CD300C, CD55, CD93, CDH2, CISD1, CMKLR1, COL6A2, COQ8A, CTSC, CYP1B1, CYP4V2, DDO, DHRS1, DPYD, ENPP2, EPHA4, EPHB4, ERO1A, FBN2, FCGBP, GALNT1, GCLC, GPR160, GSTM1, GSTM4, GZMA, H4C8, HNMT, HSD17B11, IL32, IL7R, ITGA1, ITGA2, ITGA4, JAM3, KBTBD11, KLF5, KLHL5, KLKB1, LAP3, LIPN, LPAR1, LTA4H, MAP3K2, MASTL, MERTK, MGST2, NFKBIA, NLRP3, NOD2, NQO2, NRG1, NT5E, OLFM4, P2RX7, PAM, PPIL3, PPT1, PRKAB1, PROK2, PTGER4, PXDN, QDPR, RNASET2, RNPEP, RPS6KA2, SENP7, SIDT2, SIRPB1, SLC12A9, SLC22A16, SMPDL3A, SOAT1, ST3GAL1, STK32C, THBS1, THNSL2, UPP1, VASH1, VKORC1L1
Column: 12916_2024_3314_MOESM1_ESM.xlsx-ST8-Sensitivity_analyses-Supplementary_Table_8a_Sensitivity_Analysis_Results_for_Blood_and_ALS_Outcomes_of_SNPs_within_100kb_of_the_TSS_with_FDR_0_05

Paper: PMC10916235
